Paper: PMC10324034
Gene lists read by software from the paper's tables and supplementary files (Rummagene). Names were converted to human gene symbols, whatever the organism studied; row order is not kept.

Column: Table_1.DOCX-0-Protein_Symbol
Caption: an increased level of ATF4 under matrix-deprived conditions in both breast cancer cell lines (**Supplementary Figure S2D**)  Click here for additional data file
Genes (5): MRPL52, SUPT4H1, SLC7A11, CNBP, GATA6

Column: Table_1.DOCX-1-Protein_Symbol
Caption: an increased level of ATF4 under matrix-deprived conditions in both breast cancer cell lines (**Supplementary Figure S2D**)  Click here for additional data file
Genes (5): FGD6, POFUT3, ZNF614, CFAP161, SMOX
